Gene lists read by software from the paper's tables and supplementary files (Rummagene). Names were converted to human gene symbols, whatever the organism studied; row order is not kept.

Genes (9): UNC13D, DNMT3B, C8A, HYOU1, DOCK8, LCK, NOD2, CR2, C9
Column: ijms-25-02259.nxml-Table_2-Gene

Paper: PMC10888949
